Paper: PMC9081169
Gene lists read by software from the paper's tables and supplementary files (Rummagene). Names were converted to human gene symbols, whatever the organism studied; row order is not kept.

Column: GLIA-70-1337.nxml--Gene
Caption: Genes involved in actin dynamics and ARP2/**3**  Select cytoskeletal‐related genes altered in SMA versus control microgliaRAC2WASARPC1BARPC4ARPC3EVLCORO1APFN2CTNNA2WASF1WASF3
Genes (11): ARPC1B, ARPC3, ARPC4, CORO1A, CTNNA2, EVL, PFN2, RAC2, WAS, WASF1, WASF3
